Source: Rummagene, which extracts columns of genes from supplementary tables. Genes are given as human symbols even where the study used another organism, and not in the table's order.

Genes (16): ANXA7, ARSJ, FOXG1, GC, KCNJ16, KCNJ2, LAP3, LCORL, MYH11, NCAPG, NDE1, NRG1, RGP1, SLC11A2, SLC16A9, TRIO
Column: 12863_2016_Article_397.nxml--Gene_symbol
Caption: as containing eight genes, which in particular included LAP3, NCAPG and LCORL (see Table **4**)  Candidate gene symbols, names and positions for calving and suckling performanceARSJLAP3NCAPGLCORLFOXG1NDE1MYH11NRG1SLC16A9GCSLC11A2RGP1KCNJ2KCNJ16TRIOANXA7

Paper: PMC4915167
